Paper: PMC8615937
Source: Rummagene, which extracts columns of genes from supplementary tables. Genes are given as human symbols even where the study used another organism, and not in the table's order.

Column: biomolecules-11-01702.nxml--Gene
Caption: at 95 °C and 1 min at 60 °C. Primer sets are shown in **Table 1**  List of PCR primersNKG2DMICAMICBDR5RPL32
Genes (5): TNFRSF10B, KLRK1, MICB, MICA, RPL32
